Paper: PMC11487582
Source: Rummagene, which extracts columns of genes from supplementary tables. Genes are given as human symbols even where the study used another organism, and not in the table's order.

Column: ja4c09173_si_001.pdf-2-Ref
Genes (13): RPS17, RPS18, RPS20, RPS26, RPS24, RPS19, RPS25, RPS27, RPS21, RPS23, RPS16, RPS15, RPS13
